Paper: PMC7712493
Source: Rummagene, which extracts columns of genes from supplementary tables. Genes are given as human symbols even where the study used another organism, and not in the table's order.

Column: v1.xml-Table_2-Target_cell-surface_marker_in_tube_1
Genes (6): CD19 CD27 CD38 CD81 PTPRC SDC1

Column: v1.xml-Table_2-Target_cell-surface_marker_in_tube_2
Genes (6): CD19 CD38 KIT NCAM1 PTPRC SDC1

Column: v1.xml-Table_3-Target_cell-surface_marker_in_tube_1
Genes (8): CD19 CD27 CD38 CD81 KIT NCAM1 PTPRC SDC1

Column: v1.xml-Table_3-Target_cell-surface_marker_in_tube_2
Genes (6): CD19 CD27 CD38 LY9 NCAM1 SDC1
